Gene lists read by software from the paper's tables and supplementary files (Rummagene). Names were converted to human gene symbols, whatever the organism studied; row order is not kept.

Genes (1833): PPIC, GAPDH, APOO, EI24, KIF1B, CRYZ, DYNC1LI1, THAP1, MRPL1, PIK3R4, LRRC41, AZI2, BAHCC1, MTFP1, NFE2L2, BACC1, ECT2, ERI1, MPI, RANBP10, PPP4R3B, LGR4, SNAPC5, TAX1BP3, MDM2, LRRC8A, COG1, HAGH, KIF3B, ENOPH1, DOLPP1, TRAPPC3, ANKRD13D, MYH10, PHKA2, CTBP2, PTMS, DIABLO, DRG1, NRDC, SART1, C6orf120, METRN, NAA60, CPNE3, WDFY1, CRTC2, RPA2, GPN2, M6PR, FOSL2, PRELID3B, UNK, UBE3C, RPUSD2, CRLS1, PHF5A, BIRC5, KBTBD6, PDHX, SMAD2, UBE4B, GSDME, MTA3, KLHL42, SUPV3L1, CAPZA1, WRN, ARL8B, FITM2, POLE3, FKBP2, HTR7, AMMECR1, SUFU, ABCC10, FAXC, SURF1, SMG7, EPN2, PPP2R5A, FOCAD, COMMD10, PLEKHA2, SDCCAG8, TMOD3, ZNF664, MTMR9, TMEM175, TNPO3, ZDHHC4, ZNF24, WDR43, DERL1, ITFG2, TARBP2, EPHB4, FDFT1, SF3B6, MZT2B, PLAA, PNKD, ICE2, PRRC2B, BNC1, MAPK12, SLC35F2, ADIPOR2, MRPL51, LTV1, AHR, TCEA2, FAM120C, DDX27, SMIM12, GALNT11, ZC3H7A, IDH3G, GTF2I, GSTO1, MPLKIP, COX18, CD276, TBL1XR1, ADAM15, ABI1, GCC1, KCTD5, BAD, PLRG1, RFC2, DARS2, SRRT, GNAI1, TMA16, PRKCSH, INPP5K, SLTM, RMP64, NDUFB2, COMMD5, DDX23, HBS1L, GLYR1, COPS2, MAP2K4, PNO1, PTPA, NFATC2IP, LRRC42, ZDHHC23, LAMB1, POLB, ZNHIT1, YME1L1, DDX47, MRPS35, SNAPC4, LLGL1, SSR1, VPS51, WBP11, ARNT, PCSK7, DGKA, SNRPF, WASHC2C, MARK2, PTEN, EIF4ENIF1, RAB5C, PXMP2, PHKA1, NARF, GPN1, CLK3, SS18L2, ADNP, AGPAT1, KIF13B, NUMA1, UBR1, FMNL2, FXR2, TBC1D4, HDAC4, DDX19A, DNAJA2, LRRC8D, LARP7, MTMR14, MPHOSPH8, DGAT1, PAGR1, PDCD7, WDR33, CARMIL1, TMEM33, BBS5, NCOR1, PRXL2B, MID2, BAZ2A, PHF2, TRAPPC1, SETD1A, AP2M1, PTDSS1, GNPAT, HDGF, RTEL1, SNX14, GSPT1, DCAF1, SHCBP1, RAB14, ARL6, MAP3K20, CPS1, PPM1G, ZNF358, DDOST, RDH14, ZDHHC18, SH3BP5L, RAB2A, HR, PSMA7, IFT57, MLX, CRIM1, SIRT3, CCDC12, PABPC1, AAR2, ZNF559, DCTN3, GTPBP2, SCAMP4, CEP76, ZNF292, PHC2, DHX16, DPYD, CSTF1, NCK1, ORC4, MED29, THUMPD3, PTPN18, HACD2, STAMBP, KIF15, KIF2A, LRRFIP2, LARP4, SEC61A1, CUL9, SNAP47, VPS35, CYCS, FLVCR1, USP15, SHARPIN, RDH13, PCGF5, RAD54L, NHLRC2, ZGPAT, PTPN9, WDR48, KAT5, ATP6V1F, MICU1, SNRPA, TMEM11, DMAC2, DTX4, CD2BP2, SRI, ZNF251, PIGX, SCOC, C9orf78, MEN1, CIZ1, PIAS3, FAM43A, PHF20L1, SIK3, SLC75A1, ACSL3, SLC39A1, RAB11FIP3, PLEKHA1, SEC22A, MED20, ELMO2, HPS5, FAM91A1, ANAPC5, RBM4, DCPH1, NECAP1, COIL, MPC2, CTDSPL2, PFKFB2, XRN2, PFN2, NR2F1, SKA2, ORMDL3, RYBP, ZNF875, FIG4, BAG3, ATP2C1, WIPI2, EGFR, PRPF18, UBE2J2, GANC, C1orf216, IGHMBP2, CARHSP1, SLC41A1, CSGALNACT2, SNX33, USP6NL, PPP6R2, NEK2, LANCL1, KLHDC10, PLEKHM2, AMPD2, PHF14, RAB12, FBXW2, CARD19, TMEM203, MUS81, TBC1D10B, DYNLT1, PRKCZ, PARD3, NRF1, NIPAL3, NADK, ETFA, CCT8, VAPB, GNB2, PIGQ, ZNF473, NR4A1, OAS1, YIF1A, NDUFB11, XPO7, OSBPL11, CDK14, TENM2, PITPNM1, NT5C3A, STK25, SMC2, TAP1, TSNAX, ROMO1, SBDS, PHLDB2, GNB1L, ZMYM4, TSNARE1, UBE4A, MYEOV, DAP3, RCE1, ZXDC, DYNLL2, RSU1, NIP7, SH2D4A, ODR4, EXTL2, NCOA4, NFYA, SPAG1, INTS15, MRFAP1, PDE6D, TMEM40, CDC42SE1, VCF1, CTNNA1, SPOP, GAPVD1, CLOCK, MTF2, STRADA, PRPF40A, DHX32, AGAP1, C11orf24, DNM2, DENND11, TRAPPC12, CDK10, DIDO1, SYPL1, RBMS1, DNAJC11, THAP7, FOXJ3, FBXO30, SND1, INTS4, MCPH1, MAPK8, DUSP5, QDPR, DEK, INTS11, EIF4E2, LRRC1, RTCB, NAV2, GET1, PPP1R7, COMMD9, HNRNPR, PPP5C, MBD1, ABCB8, SUPT4H1, CPTP, TMEM43, ZCCHC8, CCDC61, DDX19B, ITPRID2, PPP1CB, ECHS1, PIKFYVE, USP37, GMEB1, NUP214, MIMS1, ZBTB43, E2F4, PJA2, ANKEF1, CYP27C1, MTMR10, DGKQ, NOC3L, INO80, KDSR, ATP5PF, CTSH, TMX3, DHCR24, LARP4B, BRK1, HCCS, CNST, GOLGA2, ERI2, PPIP5K2, CEPT1, TSTD2, NACC1, TMEM250, MYO6, CSNK2A2, LRRC20, ACP6, EEA1, THYN1, B4GALT3, XRN1, EARS2, SLC35E1, MDH1, MEF2D, NSD1, NOP53, PIGG, LPGAT1, ATMIN, CLCN2, ZBED2, TBC1D8, REX1BD, MYO18A, NSFL1C, LGALS3BP, VSTM2L, TMEM38B, CHCHD1, ORAI1, COX11, UBE2Q1, PIAS2, ZIC2, PDCD10, PTPRF, GPATCH2, TMUB1, AMMECR1L, MFF, SLC39A13, ADCK5, GPAM, PSMC5, CHTF8, HDHD2, VWA1, BCCIP, ATG13, NBL1, ANGPT1, FBXO25, ATG16L1, HP1BP3, GFER, PSMG1, ZNF639, EIF1, SUPT6H, IQCE, EXOC8, SRSF4, TCERG1, RRP7A, NELFB, KIF13A, PSMG2, TSPO, ACOT9, UBE2H, PYGB, RELCH, OAZ1, SBF1, TMEM126B, TMEM185B, JPT1, DYNC2LI1, HAS3, CACUL1, ATP10D, ACADM, SRRM2, STIMATE, TTC39C, SNX11, SEC24C, INPP5B, RFC1, TAF1C, GTPBP4, RNF114, SLC35B2, PRDX5, SMCR8, YEATS4, PCDH1, PSMA2, CACHD1, DIP2B, PIK3C3, NHEJ1, APPL1, PDPK1, KLC2, TSHZ1, BLOC1S6, TTC4, GRINA, SSB, CHMP6, SPCS1, DDX18, HACD3, POLR2B, ZNF395, RPIA, CNDP2, DGUOK, RANBP1, PCMT1, CHPF, ASCC1, FAR2, BRMS1, BRAT1, LRP6, ZNF37A, HSPA14, ZBED4, ANKS1A, CNPY2, ZDHHC16, TMCO1, CEBPZ, SMARCC1, NPHP4, CCDC24, SMARCE1, FBXO38, PIP5K1C, DALRD3, FAM168A, EXT1, TUBGCP6, PSMB7, DTD1, HNRNPA2B1, SNRNP40, VPS4B, PLK2, WDR82, NDUFA3, SPTLC1, XPA, VPS72, RAB1B, VTA1, KANSL1, LMBR1, EHBP1, GON4L, SMU1, STARD3, PUS7, UBE2V2, ZNF202, PEX19, OCIAD2, IFT122, BUB3, RPP38, NUDCD3, SUMF2, GPR137, TSPAN3, ZC3H7B, RNASEH1, LCMT1, UCK1, NDOR1, HS1BP3, ADCY3, TUBG1, CEP57, C1orf174, CARS1, CLK2, CYFIP1, UBE3B, NUDC, SERINC2, ING1, ACO2, LMAN2, ASB1, RANBP6, CCNY, PTGR1, RHEBL1, TXN, TBCC, ANP32E, KLF3, MAD2L2, TARDBP, ADI1, FAHD1, POLA2, SLAIN2, EMC8, EOLA1, XPR1, ABCB7, IER5, GIGYF1, A4GALT, RER1, PHKB, MANEA, UBE2T, ROCK1, SEC24D, TRAPPC11, ZNF335, CYP26B1, PDS5A, ZFYVE27, ZNF791, COX7A2, SIK2, DFFA, RALA, INTS8, CAMSAP2, SRPK2, ADSS2, BAG6, JAGN1, DNAJC7, SGSM3, TMEM126A, NXT1, SNN, TSR3, BCL7C, NADSYN1, XRCC6, SLC49A4, BAZ1B, UQCRFS1, SLC66A2, PANK2, PPIL2, FKBP14, FBRS, TACC2, FSAF1, CSTB, CAPZB, MANBAL, FHL3, TXNRD2, CES2, DAZAP2, COX20, CBARP, TMED1, CARS2, NANP, TPR, EDRF1, DNPEP, DPF2, SNURF, SQLE, VPS4A, TAF12, SH3GLB1, SOCS6, FBXL18, TARS3, SHFL, UBTF, INO80E, HIRIP3, EFTUD2, STUB1, NUDT21, PRMT6, PATZ1, PSMB3, TUBG2, MYO1E, TMEM41A, MTPAP, BPTF, SFSWAP, PILRB, USP48, TMEM116, SLC25A32, PRPF19, ZC3H13, TMEM258, SH3PXD2A, TP63, OXSR1, CDV3, NSRP1, ADO, RFT1, ZSCAN20, PAQR3, CPOX, ARF1, SNAPIN, GNA13, NDUFS1, LEMD2, ADPRS, EHMT1, TOP2A, ENSA, IKZF5, MTBP, DIPK2A, ALKBH5, MTERF2, SSR2, PBX3, TOR1B, HK2, R3HDM1, SCML1, CCT5, RIGI, POGK, TJP2, UBALD1, MCU, HNRNPLL, ATG10, RALGAPA2, ABHD13, COMT, SMYD2, CCNC, GALNT10, PARN, SLC16A5, RNF40, SLC38A2, COLGALT1, C3orf38, GNG12, PTBP3, HIBADH, ARAP3, CRNKL1, SS18L1, CUL4A, ZCCHC3, PKM, SPCS3, POLR3A, QTRT2, OASL, CRTAP, RPL28, LONP2, TRPC4AP, BMS1, BCL2L1, RAD9A, SETDB1, MAPK1, DCTN5, IKBKB, MED7, RNF10, RANBP9, C1orf159, CPNE8, SMARCAD1, YWHAG, ARHGAP10, BROX, ARFGEF3, CCDC43, EPB41L5, MTCH1, DDX41, NUCKS1, PPP2R1B, PON2, THOC7, EPOP, TSN, PCDHGC3, PSMB8, OGFR, MADD, DLD, CEP120, ATXN7L3B, MESD, MRPL49, GTPBP1, DVL3, DOCK7, NAA25, ZSWIM1, IP6K1, SPDL1, RBM18, RMC1, TMEM107, WDR45B, RAB3IL1, TMEM179B, GATA6, RPLP1, MLH1, PEF1, SOHLH2, AIFM1, TBC1D10A, RCN2, PHACTR4, MED4, GPAA1, TTC7A, ARMC1, SNRPC, BOD1L1, SMTN, POC5, SLC1A4, HEATR6, ARL6IP4, DNM1L, DDRGK1, C12orf43, BOK, HACL1, SNRPD2, TYW1, B4GALT6, RBSN, FKBP10, KLHDC4, PTPN3, PARP6, PSMF1, IAH1, MIMS2, STX16, TSSC4, CDIPT, UBE2D3, UCN2, RPP30, SUPT20H, VMP1, CDC42EP4, HECTD3, SRP72, VPS52, IMMT, POLD2, EXOC2, CELSR1, ALCAM, GPRIN1, FLYWCH1, PPP6C, SP110, C6orf89, CFAP20DC, SNX9, LSM1, BAIAP2L1, ERLIN1, AURKAIP1, HSDL2, CAMK2N1, SAFB2, ZDHHC21, STC2, COG4, NELFE, COQ7, RAD51D, TES, MED19, SLF1, RRN3, ZBTB47, LENG8, NUP133, FAM171B, HDLBP, HEBP1, PFKL, ELOVL4, SPATS2L, CHMP5, TP53RK, PHF1, CCDC163, CEP43, TSFM, RBM4B, RHNO1, RXRA, FBXL5, MAPK9, TYRO3, ZNF3, INTS2, INPP4A, CHCHD5, RBM10, SARS2, TMEM94, ZNF142, MFSD2A, NME6, PPDPF, LSG1, SLC4A2, SUGT1, CAMSAP1, TMEM106B, DUSP7, GIT1, ADAT1, BLMH, METTL14, GAB1, OVCA2, EIF3M, SLC30A1, FUCA2, MMS19, GMPPB, PTK2B, CD164, DDX5, ZNF213, INVS, ATP6V0A1, PGD, TSLIG3A, DTNBP1, STX6, HELZ, DROSHA, DNAAF9, STK38L, PRPSAP1, DCAF12, IDE, AGK, SCYL3, COX14, PRDX1, RBM14-RBM4, HDAC7, ABCB6, PATJ, ATG101, SCAMP3, PRRC2C, SLC35B1, KLHL22, BLVRA, POLR2A, LUC7L2, ME1, C1orf35, SMUG1, CUL1, MUTYH, SPTLC3, CHST3, DNAJC13, GTF3C1, NUDT16L1, SLC12A9, TBC1D20, ANXA2, FARP2, AGL, NOSIP, DDX42, PHKG2, RAB7A, ZNF740, ARAP2, TTLL4, LDAH, SS18, AGAP3, FADD, CSTPP1, ABHD17B, CTNNBL1, NCK2, ZRANB1, PSMD5, SELENOH, WDR53, NHERF2, USP4, PPIA, COPS7B, RAVER1, GOLGA7, RRP8, POLR2K, PRDX3, PFKP, KATNB1, UCHL5, ANXA7, DCTN2, MEAK7, DPH2, NOL12, OPN3, EDC3, UBAP1, ADGRF4, NQO1, GATC, TPM2, ARID3A, KPNA3, TRAPPC8, XPNPEP3, SAAL1, USP3, SNRNP70, BCAS4, RGS20, MAPKAPK5, NOL6, AKIP1, ETHE1, DUSP11, UBAC1, NOPCHAP1, GDE1, ZNF362, ALG8, SLC52A2, SURF6, BAP1, ZNF451, POLDIP3, ARIH2, DNAJC19, RNF26, MTAP, IRX3, ZBTB7A, PSKH1, SRPK1, MINDY4, EIF2B1, GTF2A2, TMX4, PTBP1, MCRIP1, EFR3A, POLR3K, DUSP16, ELP1, ATF7, ETV5, SMIM13, ZFAND2B, ADAR, OSTC, EXOC7, AMFR, WDR75, LRRK1, PMM2, NDUFA12, RAB40C, CSNK1D, APH1A, TBC1D5, PSD3, ABL1, UBN1, RNF187, DNAJC30, UTP25, PRRC2A, ENDOD1, SLC16A3, IFI30, UBE2R2, MLYCD, EIF3I, ERI3, BRD2, HS2ST1, SLC67A2, SERF2, SPR, PLEKHF2, DESI1, MRPL42, SSNA1, MOB3A, CHD1L, CARNMT1, MED10, RPS11, MRPS12, DDX21, RRAGA, REXO2, SZRD1, SRSF11, IWS1, ELOC, ACAT2, NUSAP1, ARL5B, CCDC28A, URI1, ARIH1, ASH1L, AP3M2, RNF141, TRIP6, MTERF1, CHST15, MRTFB, RIN2, PRNP, VWA8, DZIP1, ZBTB4, LDLR, CTSZ, TM9SF2, TMEM167A, YIPF3, BECN1, FBXL20, GPBP1L1, PIP5K1A, THUMPD1, RNF166, ANAPC2, FAF1, IL4R, ZNF274, SAFB, DLAT, TAF1A, DNAJC15, MYO1B, ECD, ZBTB40, RIMOC1, TP53I3, HNRNPK, SP1, KICS2, SH3BP1, UMPS, MAP4K3, REPIN1, RGMB, PKP4, PCYT1A, STMN1, MBTPS2, CNN2, DNAJC21, DDX46, CSNK2B, ARFIP1, PRDX4, TPD52L2, SLC45A3, HYOU1, SHC1, G6PC3, NIT1, OAS3, TAP2, GJB4, EXOC4, RSRC2, GLS, EXOSC10, ACTR1A, NFX1, TMEM147, SRC, NISCH, AGTPBP1, ATG3, BLCAP, EIF4EBP2, BRF2, SUMO1, LHFPL2, KLHL20, FBXW4, FHOD1, PRKRIP1, FLII, MORC3, CDCA2, FASTK, CYB561A3, HINT2, KLHL36, MAPKAP1, DSN1, POLR3C, DPH3, SRPRB, MRPS22, GPI, OGDH, PPFIA1, DTYMK, MICALL2, HSP90AB1, FPGT, PPP2R2A, ILKAP, ZBTB39, PDE4D, PLXNA1, PURA, SH3GLB2, GET4, AP2B1, ITPR1, UBXN7, MIB1, JOSD1, DDX51, OAZ2, SLC35B4, POFUT1, DNAJC14, NEIL3, TPD52, CASP4, FBXL17, CTDSP2, THOC1, ATP5MC2, UBFD1, ELAVL1, TMEM70, PPTC7, ACVR1B, COL7A1, NUTF2, CYB561D1, PPIB, COG2, EEF1D, RAB11B, BCDIN3D, IL11RA, MSL2, EIF2B4, SET, GTF2F1, GTPBP8, NUP107, TAOK3, FAM204A, WDR26, EMC1, SMAP1, NAA20, ANAPC4, GSK3B, CNOT1, DCAF16, NR1D2, ELOVL1, VPS8, RMI1, MAP3K4, CEP250, TMEM62, LMAN1, POLR2I, TMEM200B, DNAAF5, AKIRIN2, RTL10, DLG5, ALG5, IDH3A, KDM5B, AIM2, RETREG2, CDKN2C, RCC1L, TTF2, NIPA2, BIN3, PXYLP1, CNPPD1, MYL6B, TULP3, TMEM128, SMARCA5, AMZ2, PPP4R1, NUDT1, CRAMP1, TNFAIP1, HROB, NSMAF, RSBN1, PSMD3, ARMH3, ALDH16A1, KDM4C, MXD1, GNAI3, SNX3, MFN1, STK26, RUNX3, DMTF1, WDR59, RCL1, CLDN4, C16orf95, RASEF, AFDN, BORCS8, MSL1, NFU1, MITD1, UROD, LRRC59, ZCCHC2, ANP32A, PEX11A, CERS2, CNOT12, PPARD, MED27, WDR81, NDRG3, TRIM35, AHDC1, WDR70, TAF4, ZSCAN21, ACAD10, RXYLT1, EXOC3, RDX, SSU72, AP3B1, TMEM18, TFIP11, HINT3, NOL8, SSH3, VDAC2, RAB10, CDIN1, NCAPH, TJAP1, SLC45A4, EIF3D, CEP350, RASSF1, ZCCHC14, ESYT2, MTA2, RCAN3, SEH1L, RNF25, HEATR3, C11orf58, NDST1, MST1R, IST1, NOM1, PCNP, NXN, RPAP1, MRPL27, CDK8, MRPS16, ANKRD52, AAMP, MRFAP1L1, MPHOSPH6, AGPAT2, KCTD2, TOR2A, TCTN3, NR3C1, TMEM87A, GOLPH3, POLR1F, GGA1, JMJD8, ZHX3, PAQR4, PRKACA, ALG9, PPAT, PRRC1, MKRN1, LGALSL, NUP93, PXK, ATP6V1B2, ANKRD40, TXLNA, JAG1, RABIF, CEP290, IFIT1, FSTL3, FBXO41, TERF2, DTX3L, OSBPL2, LBR, SPRYD4, SNRNP200, KLHL27, ATAD1, TRAF5, C2CD5, ZBTB8A, C6orf62, SAP18, GPX4, VAPA, NUP85, GTF2H1, DESI2, ITGA5, ORC3, PRPF38B, PAK1, RASA1, CDAN1, SMNDC1, CRK, VPS28, PNPT1, PUS7L, DCP2, CKAP5, GTF3C5, CXXC1, CDK5RAP3, HELQ, EZH2, MRTO4, NAA50, DENND4B, MOV10, MAPKBP1, SDC1, CNOT2, ROBO1, MAP3K5, SPAG5, ZC3H18, TMEM54, SELENOT, INTS14, MARVELD1, AP1M1, CISD1, FOXP4, TMED5, TMX2, IRS1, ZMYND11, NANS, PMVK, TRIM44, MFAP3L, UBE2O, MLLT10, RNASEH2C, POLA1, ANXA5, COPS5, SSX2IP, MORC4, DNAJA4, BMAL1, CEP85, DARS1, GINS1, MAP3K7, PMM1, DDA1, SLC9A1, SLC31A1, ZNF778, VPS33A, ATP6V0D1, AXIN1, NOL7, ARF5, SPRED2, SRF, SIRT1, RAB3GAP1, SNX4, LSS, ZSCAN32, SUDS3, PSMD7, ZNF256, HDAC2, CCT4, DIAPH1, PRDM4, ZFTRAF1, PMPCB, ZNF696, TMED2, TIMCC, ZBTB5, TMEM184A, SPPL3, CFAP251, ELL2, UBIAD1, MAF1, PSMA1, DOP1A, ZSCAN29, SLC2A1, PRPF6, CSNK1E, UBE2M, TUT4, SCAND1, NABP2, RNF121, SLC38A10, ANXA3, RTCA, PPIH, STAMBPL1, PCBD1, MED8, LRRC57, PGRMC2, ZNF148, DHX30, NFYC, ZDHHC8, NUP54, THAP12, SLC31A2, ZNF654, PFN1, VEGFB, STAU1, METTL5, THAP9, CHRNB1, ARL8A, CPD, TNFRSF10B, PRKD2, RALBP1, RPF2, SPTAN1, GALNT3, TMEM115, USP39, VKORC1L1, ADK, CENPV, SZT2, TBC1D9B, TADA2A, ARHGEF19, FBXW7, SPG11, MED18, YIPF5, UFM1, MPZL1, DEDD, CBX1, IKZF4, PPCS, ZNF384, ATP6V1A, WWC1, DEF8, IARS2, TMEM243, CASP3, CPAP, EIF1AD, B3GNT3, TMEM51, ARL3, ADRM1, NSD3, SLC66A1, DCAF6, UBOX5, TMEM168, ARHGEF18, TLK2, SMYD5, CDH3, FPGS, RUFY3, SMIM29, IP6K2, AP3S1, GUCD1, SSBP1, MRPL9, B3GNT2, TAB1, TSLIG3B, SCYL1, NENF, DTL, CORO2A, ZNF277, NUP37, CSNK2A1, NSMCE2, TM4SF1, KCNK1, UPF2, ATP11A, SDF2, EIF2A, TYW5, TASP1, USF1, WWC3, CTCF, NUDT19, TNPO1, EIF6, FKBP15, TIPRL, IL17RC, GAS6, TNFRSF6B, EMSY, DNAJC10, SUGP1, MDC1, AP4M1, PHAF1, MED28, EPB41L2, MTDH, SRD5A1, CYP2R1, CLASP1, SAP30BP, NUP35, DAPK3, CCDC47, CIAO2A, GDA, OXR1, MRPS14, NGRN, CAPN7, URM1, EIF2S3, SLC16A1, DVL1, NMNAT1, VKORC1, ANAPC16, NAXD, HEXIM1, GNL2, PAFAH1B3, SIRT7, EMC4, E4F1, MYDGF, ABHD3, SPRYD3, C1orf116, ARL4D, AFF1, ERCC6, STAT3, PROSER1, RSRC1, PCF11, PANK4, TOM1L1, PC, DDB1, METTL13, STK24, RAB8A, PEX3, YEATS2, CSNK1G3, BCL7B, DNTTIP2, RBM27, SOX12, SGF29, EML3, SFPQ, PTPN1, IGSF8, EHF, OGG1, LARS2, ZNF514, KAT2A, PRMT1, THSD1, ICMT, HEATR5B, WWP2, RNF14, TMTC2, UBTD1, HOXC9, CDC123, CD2AP, PTS, PPP1R35, GORASP2, HIKESHI
Column: 41598_2017_19010_MOESM6_ESM.xlsx-Coding-Unnamed_10
Caption: the DEGs for both p-values and q-values into protein coding genes (PCG) (Supplementary Tables **4A**)  Supplementary table 4A

Genes (642): RILP, PLSCR1, PRSS16, SACK1E, SCUBE2, MMP15, YBX2, SVOPL, PCDHGA9, CLEC12A, RPS6KA6, TNFRSF1B, P2RX7, GSDMB, FAM234B, GIMAP8, IL21R, FAM149A, PDZK1IP1, EMX1, SCN2B, DNAJB9, PLEKHG1, PRDM13, CECR2, HSPA1B, CIMAP1B, ISLR, ITIH4, MCEMP1, HKDC1, TMEM45B, ZIC5, MUC20, ANKRD29, CLEC2B, LRRC37B, CHD2, CLIC3, HSPA1L, SLC25A4, CYP24A1, TDRD10, MESP1, BTBD3, GABARAPL1, SHFL, RNASET2, F8A3, PROS1, LSP1, SLC2A10, PARP6, NR2E1, PLIN5, DPEP1, SERPINB4, POU6F1, TNS1, APCDD1, SASH1, SLC30A2, SLAMF8, C3, CDNF, CYRIA, SLC9A5, APOL2, CLK1, NFE2, ALOX12B, TEX9, NID1, PDE4C, QPRT, TLE2, IDO1, CALB2, DNAJA4, BLNK, GOLGA6L9, TSPAN1, ERICH5, DOC2A, RP1, CYSRT1, S100A3, EPHX1, TNFSF10, CXCL14, PDE11A, ZNF616, GCM1, KLRC2, RHBDL2, ODAPH, FBP1, LY6E, IFI30, SAXO4, SPNS2, MLXIPL, DDR2, ABHD15, LRRC8B, DNAJC27, CHRNB4, MEI1, TYRO3, PNMT, BMAL1, NMNAT3, ELOVL3, CIMAP3, STPG1, LMNTD1, TSPAN3, ANKRD24, TDO2, GPR78, DNAH3, RNFT1, H2AC8, N4BP2L1, S100A6, PLIN1, NTSR1, H2BC11, CMPK2, CATSPERE, C11orf86, ATP8B4, AIF1L, CELF5, KCNN4, TSPAN11, SLC43A1, CFI, RFPL4B, GPR62, GRAMD1C, ARHGAP4, LHX8, CLIC5, PRSS22, SNX33, H2AJ, SUSD2, PSMB8, PIK3IP1, IRX3, NEURL1, NFASC, PCDHGA2, LYPD2, PDGFRA, PTK2B, ADD2, HAND2, CDH10, SLC30A3, CA11, FAM167B, ALPI, H2BC26, ITFG1, SLCO1B3, PDZD7, FGF19, PARP9, TMC6, ZNF552, DLX3, TRIM17, IFIT1, UPB1, PRSS36, ZNF730, ACSS1, ANKRD37, HLA-DRA, PRSS27, PRXL2A, TG, ITGA5, HOXA6, MT1G, CCDC152, VSIG2, WNT4, EDNRB, SLC50A1, TCN1, NR1H3, ZFP14, VWDE, HSF2BP, IDH2, NDNF, FUT2, FA2H, GLP2R, ARHGEF15, DENND2D, SCAPER, GPR179, TMEM254, CD70, HOXC8, ARL9, CDH18, CYB5A, RASGRF2, PRTN3, ITPKA, TIE1, TNFSF14, IRF1, CA13, OAS3, CFD, DMD, SPSB1, AGA, CYP27A1, HEXD, RIGI, CYP1B1, ADGRB1, SLC26A11, FXYD3, NEURL1B, A4GALT, APOBEC3H, CES3, OSBPL7, GJB6, ZNF483, LDB3, GDAP1, HSD17B2, CERS3, SH3GL3, IL12RB1, BMP7, TMEM53, SLC17A7, CCDC33, UBE2L6, MNS1, PLSCR4, PRRG4, RP1L1, LGALS3BP, MAPK13, S100A4, KLHDC7B, STK33, CDRT4, ZNF28, ITLN2, CREBRF, WNT11, SELENOP, HLA-DRB5, ZNF530, TAP1, HLA-F, CHST1, PALD1, ZNF48, OR51B5, KLF8, SH2D2A, KDR, SRGAP2, C4B, ACSF2, IL22RA1, NCCRP1, GBP5, CIITA, PAEP, SERPINB3, CHN2, HLA-DMB, DTX3L, OAS1, CLDN18, MMP1, VWA7, EFNA1, LYG1, TMEM61, CP, DBNDD1, SLC6A12, EYA4, CGN, CD14, GOLT1A, H1-3, PTGIS, ERAP1, NMI, TCHHL1, CDK20, CHST9, POSTN, ARC, ADAMTS4, TMEM59, MORN3, LBH, ARPIN-AP3S2, SLC52A1, BSPRY, CXCL17, RASL10B, TNN, ID1, CLEC2D, MME, CEACAM19, CAND2, PLCB2, KCNE4, GLS2, SIDT1, KLRC1, KLHL24, PTGDS, NCF1, PPM1N, KLHDC9, CTSD, MR1, MYLIP, H3C3, PRKG2, CDK18, MYOM1, PADI4, DAPK1, GIMAP5, MUC13, KISS1, CPNE4, SYT14, RAPGEF4, PACSIN1, IL1RAPL2, OAS2, ADRB1, PROCA1, TIGD3, CCDC85A, FMR1NB, HSPA1A, APOBEC3F, CTSH, HSD17B3, ZNF503, MOB3C, H2AC25, LAMB2, PIK3C2B, PSCA, CATIP, SPRYD4, FAM78A, PKD1L2, TP53I3, MYL2, DOCK8, LTF, GDPD2, KHDC1L, RGL3, CHI3L1, INPP5D, MYO1F, GSTK1, TM7SF2, CBLB, CREG2, RNF150, GATAD1, TRPV6, PROM2, ADM2, NFATC1, SIRT4, ALOX5AP, BTN3A3, BBS1, FBXO6, EBI3, TMEM63A, OASL, ANXA9, IDH1, SCNN1B, GLB1, GRID1, KRT7, SERPINH1, LGI3, EPSTI1, PLEKHG6, SPATA20, HID1, KISS1R, CCL28, HMCN2, GATA2, LTB, PDE1C, PPP1R12B, CALCOCO1, CAMK2A, NABP1, IGFBP5, TCN2, PIWIL4, PALM3, CTSL, SLC10A4, H2BC14, TMC4, NTF4, MAPRE3, PGAP3, TTC22, TRIM31, DPYD, SEMA4D, EDN2, TMEM62, CRIP3, APOA1, GIMAP4, GCOM1, MYO5C, CD74, C20orf202, ZNF234, MAP3K1, ACADL, TSHZ2, STAB1, HNF4A, TNFAIP6, PHGDH, ABCA8, FOLH1, GP5, SNAI1, CASP10, TNFSF4, ALPK3, CGNL1, TRIM69, PLAAT2, GHDC, CD36, HLA-DMA, PXYLP1, PIGR, MOV10, DNAJC12, LRRC23, TMEM140, SLC19A3, SYTL2, IFITM10, HDAC4, NDUFC2-KCTD14, LMX1B, CYGB, ITGB6, SYT7, KCNK1, ZFAND6, ELANE, CLDN4, SMOC2, TTC39A, MUC16, CCDC146, CNFN, DDX60, TNFSF15, RSPH1, FLT3LG, NPY1R, FHOD3, ZNF821, TRIM52, DTX4, LY75, IL17C, APOBEC3G, RARRES1, C1RL, NPR1, CALML3, ZNF816, SOWAHD, PCDH1, CFAP45, CACNA2D2, IFIH1, TMEM26, WNK2, VCAM1, CNTN2, ARRDC2, MYRFL, CD7, H2AC6, MUC1, ADAM11, CCNP, PATL2, JUN, TST, MFAP3L, AADAT, ITIH5, MEFV, SEMA6A, TMOD1, MAP3K8, PTN, VMP1, IRF5, SQOR, COL8A1, AZU1, PAPOLG, NLRP2, TNFRSF10C, NPNT, HSPA12B, TTC36, ADORA2A, EFNB3, OTOF, PTGR1, ITLN1, FGR, MGAT3, GIMAP2, H4C8, AIM2, QRICH2, NLRP7, CALCRL, SPOCK3, SOX18, PCDHA4, ALDOC, KLK10, TLE6, ACTBL2, AKR1B10, EXOC3L1, CFH, LRRC4B, CATSPER2, LDHD, MEF2C, PNRC1, CREB3L3, GLRB, KCNE1, FUT9, NAT14, C2, EXTL1, SOHLH2, ALPG, IL33R, OLFM2, ZNF254, GCNA, P4HA2, GUCY1B1, ZCCHC2, MINDY1, MYO1G, ABCA6, EDNRA, CCDC63, CD244, APOC3, HCAR2, TNFSF13B, CXXC4, UNC13B, SLC5A5, CORIN, DPP7, GPX7, EIF4A1, INSIG1, IFI44, H2AC11, ARL17B, TKFC, CYP26B1, ZC3HAV1, ZKSCAN2, CFB, ZNF846, SCG2, AQP3, MB, RASGRP1, CD207, FGF11, NT5C3A, TLR5, PRICKLE4, NKAIN1, SLC2A1, SMIM24, ZSWIM3, LRRC10B, TMEM198, ZNF385B, CACNG6, H3C10, SYT15, CGREF1, UPK3BL1, B3GNT3, WFDC6, ACKR1, MCTP2, RFLNA
Column: 41598_2017_19010_MOESM6_ESM.xlsx-Coding-Unnamed_12
Caption: the DEGs for both p-values and q-values into protein coding genes (PCG) (Supplementary Tables **4A**)  Supplementary table 4A

Genes (769): CEACAM16, ZCWPW2, XPO7, EIF3I, CNOT7, TUBB6, CEP78, TIMM23, KATNB1, UCN2, FANCG, MCUR1, NABP2, NFIB, SYNCRIP, CTBP1, PLEKHB2, CCDC59, RASGRP3, CDC42SE1, KBTBD4, POLD3, PFN1, HDAC2, COX7A2, GNAQ, ZNF76, STUB1, TPX2, NUDT16L1, CDCA3, RBMXL1, DHX15, OST4, MYCBP, BCCIP, IPO5, SSNA1, EXTL2, NDUFB2, ATG3, RPLP0, STIM2, CRTAP, SIK3, RASA1, MDC1, NKIRAS1, STX18, CHCHD2, SLC2A8, MCM7, SRPK1, AAMP, ATG10, ENOPH1, TSPAN5, ITGAM, MTMR12, GRSF1, BRAT1, RNF26, SNAP47, TMEM128, SLC2A9, CCT2, CEP55, HTT, ADCY5, CIT, MRFAP1L1, RAB34, SQLE, ASNSD1, HDAC4, ERI3, TMEM116, TUBB4B, POLE, ANP32E, ZFAND2B, BCL2, KIF3A, GTF3C4, CNN2, POLR3K, ACAT2, UBE4B, CDC123, RAB40C, CCT5, NIP7, HRAS, GNRHR, VDAC2, VPS37B, PARK7, ACD, NXN, SAXO5, CHST7, PLK4, ZNF829, AURKAIP1, UBE2J2, TNIP2, DOCK7, CNOT9, FJX1, RNFT2, MTCL1, TUBG1, COPRS, HRH4, HIVEP1, RPL27A, TEX30, BUB1, RNF166, SULT1E1, ORAI1, VNN1, TTC39C, RAD54L, PGM2, EXOSC6, LLGL1, ARHGDIA, SMTN, LFNG, UBE2D3, EPB41L2, IGF2R, MCRIP1, DTYMK, NAV2, MYBL2, BAIAP2L2, YTHDC1, VKORC1L1, MTMR9, TCTN3, NOP56, POLD2, ZNF124, MAEA, RAN, SSX2IP, ZNF408, DCAF16, DESI2, HMGA1, KCNAB1, SPATA9, BRMS1, ZW10, PKMYT1, DGKZ, FIG4, CSRNP3, DNAAF5, PTMS, LCORL, FST, PXMP2, HYLS1, CD83, BORCS8, KIF13A, TENM2, ASIC4, PREP, PNLDC1, PPP2R2A, PPP3CA, SKI, ADTRP, THBS1, ZFP69B, ZMYND11, FLII, MRPL9, LOXL3, ARL6, PYGB, RFC1, C4orf46, ZNF672, FBXL18, HOOK3, ABHD17B, HNRNPAB, ZNF596, BLOC1S1, C21orf58, GLO1, RTP1, DGKA, PCMT1, PTDSS1, HSP90AB1, PKP4, DAZAP1, AGAP3, IMPG1, GNA11, EMC8, NPRL3, FBXL13, DTL, ATP2B3, RAVER1, AMER2, PXDNL, HNRNPD, MIDN, EIF2B1, FBXO5, CEP20, SOX9, SH3BP1, FBXL17, LMNA, INTS1, NSD3, ATP10D, MRPL33, SUN1, INPP5A, CHAF1B, AMZ2, PMF1, FAM217B, GNAI1, ATP8B3, CLOCK, GMPS, COPS8, CHCHD5, HEBP1, ZNF425, UNG, CSNK2B, MCPH1, SNRPA, DHX57, TBC1D4, POLR1G, GINS3, UVSSA, BOLA2, BEND3, PUS7L, FIBP, PEF1, ELAVL2, SNRNP25, PABPC1, CDC7, RSPH4A, KCTD7, JARID2, POLQ, CNTRL, MANBAL, MKI67, NEU4, ATRN, UROD, ZCWPW1, OAZ1, CDK5RAP3, TMEM168, DDA1, CMC1, TMEM40, OTUB1, ARPC2, DDX46, DCTN3, ITGB1BP1, UBE2I, CACYBP, TUBA4A, RNASEH1, C1orf21, DAXX, RAB32, EXO1, TEF, KIFC1, GTF2H3, RDH13, PMVK, MAPKBP1, TNFRSF6B, PHACTR2, RNASEK, DNAJB6, PPM1G, SNRPC, THYN1, CCL20, DUSP5, SHROOM2, VPS13A, GNB3, ST8SIA1, PSMB4, DNMT1, SMARCE1, PEX39, TDRD12, VPS53, NOL4, LSM3, MCM2, PAGE1, TMEM218, RALGAPA2, PHKA2, CDCA8, GRM3, LRP6, RAB28, TMEM237, MEPCE, IRS2, GNL1, KPNA3, WDR37, INCENP, SRP72, C17orf107, EEA1, ETV5, VRK2, BLTP3A, BLTP2, CRLS1, MAPKAP1, SLC25A32, BRME1, LRRC59, DTD1, PASK, MRPL1, FKBP14, NCAPD2, DDX39B, TGFBRAP1, BCLAF1, CCAR1, MORN2, SIMC1, ASB1, ZNF878, SPAG5, MYH10, PPARGC1A, POLR2A, MBD1, ARHGAP10, APBB2, IFT22, ST3GAL5, CARMIL1, SMYD2, TAGLN, TMEM17, AGTPBP1, ARMC1, MRFAP1, ZNF208, PWP1, DNM1L, GSDME, STPG2, CCT8, ACOX3, ZDHHC12, ATXN1, EI24, POLR2B, GPATCH11, LSM1, TMX4, IDI2, PODNL1, NEK2, HIVEP2, STAMBPL1, LRWD1, FAM120B, TIPE3, KIF2A, CSRP2, H2AX, POC1A, NFYA, RPF2, EXTL3, MTDH, PCM1, GTPBP4, PI4K2B, GINS2, PRDM11, TRA2B, COLGALT1, NHS, CHTF18, MTBP, AJAP1, MINDY4, CFAP251, AHCTF1, PPIA, MYO10, PRDX1, GPX1, CCT6A, PNO1, NUP153, EP400, CKAP5, HBS1L, GDI2, USP40, PRDX4, H3-5, ARID1B, ULBP3, THOC1, GTPBP8, PTPN11, DPP9, TMEM117, PIAS3, SLCO1A2, GNPDA2, TSR3, DDX39A, GADD45A, YIF1A, KRT10, ANAPC5, DST, SLC38A12, PSMG1, ALYREF, CARNMT1, KIF14, NUDCD1, TACC3, MTFR2, SOX6, DFFA, NOL12, AIDA, SWT1, COX18, AP3D1, CBX5, RPS26, RBM10, PAQR3, BCKDHB, CAP2, GRID2IP, UTP3, ARHGAP1, EZH2, FSTL3, CENPF, UBE2K, QDPR, STMN1, MALL, MED27, ERLIN2, SDCCAG8, PGRMC2, NUDT11, ZNF782, SDC1, SPRED2, ACOT9, ZNF256, CAMSAP2, CDK8, WNT7A, ASF1B, ZNF395, PRKAR2A, CASTOR2, SDK1, CILK1, HECA, SLC20A1, DNAI3, CCNC, INTS4, MZT2B, PPIF, UBAC1, ROBO1, LRRC1, CCT4, PCDHGB4, ATF7IP2, KLHL11, RIN2, ADI1, TIMELESS, ABCC4, TBC1D24, RPA2, TRIP13, SPRR1A, DHFR, SLAIN2, RTEL1, DGKQ, MAP3K4, ZFYVE28, TBC1D19, TMEM181, WFDC12, ARL3, C2orf81, CCNJL, PSMC3, AP3B1, PDS5A, NUP155, TMEM201, SLC30A9, AHR, ANAPC4, NUSAP1, AEN, SRSF3, GPN1, MDH1, GMEB1, TNNT3, MTTP, CCDC102B, PAICS, VARS1, FAM168B, FNDC8, EIF4EBP3, EIF5AL1, POTEE, LRRC8A, SGO2, TUBA1B, ODF2, APOO, GLTP, USP22, PRKDC, SAFB2, RAB40B, GPRIN1, UCN, SLC12A2, ENSA, CHAMP1, ARMC2, CHEK1, REN, EGFR, WWC3, FAT4, GPR39, COPS4, RAD54B, KIF11, CDCA7L, CPS1, FBXO24, MRPL48, RASAL3, OSGIN1, CPNE3, CLIC1, ZSCAN5C, EIF3CL, HAUS3, DEK, COBLL1, BCL7C, DERL1, METTL26, SFI1, IFTAP, SLBP, CDT1, PARD6G, MTR, POLA1, TMEM175, SS18L2, NR4A1, GPR153, OSTC, RFC2, ZBED11, VPS33A, CHST3, POM121C, C1orf116, C1orf50, MYO19, SUV39H2, DAPK3, HR, ERC1, SMARCC1, PMM1, NT5DC3, RCN2, KCNIP4, ANXA5, CDCA2, RBBP7, FKBP11, HJURP, TELO2, UBE2NL, COXFA4, SAAL1, LGALSL, MEIOC, OR2W3, PANK4, DCPH1, TSEN15, CHRNB1, EIF4EBP2, PIH1D1, PAFAH2, SMPD4, MAP2K3, XDH, PRICKLE2, C2orf76, RBM27, BAG3, SPOPL, NACC1, XRCC6, ALPK1, NBPF9, CST4, CMC2, CPSF3, AUTS2, PRICKLE1, CHLSN, PLEKHA1, NCAPH, OCIAD2, BIRC5, OSBPL11, RACK1, NODAL, RAD18, SOCS2, ASCC3, MAPK12, HK2, NOS1, TGFBR3, STC2, PGAM1, SKA3, CERK, SPARCL1, SLC26A4, NCAPG, RHOBTB2, FILIP1, TUBA1C, FTO, SMIM13, CENPM, COQ2, PRIM1, PI15, LRRC58, SPRR2G, CDCA5, RYR2, CARD10, FUT4, NANS, HAUS1, GAK, TMEM107, MRPL51, GTF2H5, TNFRSF10D, C18orf54, ARAP2, CDC25A, SLC1A4, INO80E, NOL7, ALDH4A1, ATPSCKMT, THAP9, SGK1, HAT1, LTV1, C1orf122, SRBD1, WDPCP, PABPC4, PTPRG, TRMT6, SIRPA, SPINK6, QPCTL, LURAP1L, FAXC, ITGA6, ARID3A, GAS2L3, EXO5, ORC1, EYA1, LGR4, ZNF778, SH3BGRL2, ITPR1, DUSP14, DDX56, POLE4, RPS6KA4, ARL6IP4, HROB, RGS20, PLK2, PDLIM2, PRRC2A, NXT1, AFDN, MIB1, BACE2, AP1M1, PPAT, AASDH, PPP1R35, ELAVL1, HDGFL1, TPGS2, LIPT2, LYLDT1, POLE3, MRTO4, MFSD2A, NCAPH2, HDGF, NTM, NEB
Column: 41598_2017_19010_MOESM6_ESM.xlsx-Coding-Unnamed_14
Caption: the DEGs for both p-values and q-values into protein coding genes (PCG) (Supplementary Tables **4A**)  Supplementary table 4A

Paper: PMC5792437 (part 23 of 66)
